Paper: PMC7292911
Source: Rummagene, which extracts columns of genes from supplementary tables. Genes are given as human symbols even where the study used another organism, and not in the table's order.

Column: main.nxml--Gene_symbol
Caption: cortical porosity, pore connectivity and TMD. Statistically significant correlations were found for five genes (**Table 5**)  Correlation between expression of selected genes and microCT parametersABV/TVTP53PHEY1NOTCH2MEPEDMP1
Genes (5): TIMD4, HLA-DQA1, EGR1, CCL18, SLC2A3

Column: main.nxml--Gene
Genes (6): TP53, MEPE, NOTCH2, DMP1, OCA2, HEY1
